Paper: PMC6884554 (part 2 of 4)
Source: Rummagene, which extracts columns of genes from supplementary tables. Genes are given as human symbols even where the study used another organism, and not in the table's order.

Column: 41598_2019_54514_MOESM2_ESM.xlsx-cluster2-Gene_symbol
Caption: Dataset 2
Genes (569): A4GALT, ABCA3, ABCG1, ABHD11, ABT1, ACO2, ACSM3, ADA, ADAM33, ADARB1, ADISSP, ADRM1, ADSL, AGO2, AIFM2, ALPK2, ALS2CL, AMDHD2, ANKRD12, ANKRD23, ANKRD29, ANKRD39, ANKS4B, ANPEP, AP1G1, AP2M1, AP3S2, AP5S1, APOBEC3A, APOBEC3A_B, APOBEC3B, APOBEC3C, APOBEC3D, APOBEC3F, APOBEC3G, APOBEC3H, APOLD1, ARFGAP3, ARG2, ARID5A, ARIH1, ARK2N, ARPIN-AP3S2, ASXL1, ATF1, ATF4, ATP5MGL, ATP6V0C, ATRN, ATXN1L, BACH1, BAIAP3, BCL2L1, BIK, BPIFB2, BRICD5, BTN1A1, BTN2A1, BTN2A2, BTN3A1, BTN3A2, BTN3A3, BUD23, C15orf61, C16orf95, C20orf203, C21orf140, C21orf58, C2CD2, C3AR1, CABLES1, CACNA1I, CASKIN1, CBR1, CBR3, CBS, CBX5, CBX6, CBX7, CBY1, CCDC134, CCDC154, CCM2L, CCN5, CCNF, CD276, CD44, CDC25B, CDKN1B, CDS2, CEMP1, CENPB, CENPM, CEP76, CHADL, CHAF1B, CHD9, CHRAC1, CIB4, CIMIP2C, CLCN7, CLDN14, CLDN3, CLEC4A, CLIC6, CNBP, CNNM3, CNNM4, COL18A1, COMMD4, COMMD7, COPG1, COPZ1, COX4I2, CRACR2A, CRAMP1, CRYAA, CRYM, CSDC2, CSPG4, CTCFL, CTSZ, CYB5R3, CYP2D6, CYP2D7, DBNDD2, DCHS1, DCUN1D3, DDX17, DENND5A, DESI1, DIP2A, DIP2B, DLG1, DMC1, DNAJB7, DNAL4, DNASE1L2, DNMBP, DNMT3B, DOP1B, DUOX1, DUOX2, DUOXA1, DUOXA2, DUSP15, DUSP4, DVL3, E4F1, ECI1, EIF2B5, EIF4EBP2, EME2, EMILIN2, ENTHD1, EP300, ERI2, ERVH48-1, FAHD1, FAM178B, FAM227A, FAM3B, FBXO22, FBXO31, FER1L5, FITM2, FOXJ2, FOXS1, GABBR1, GAREM2, GDAP1L1, GDI2, GFER, GFRA4, GNPTG, GPR19, GPR84, GRAP2, GSG1L, GTPBP1, GTSF1L, H1-1, H1-2, H1-3, H1-4, H1-6, H2AC4, H2AC6, H2AC7, H2AC8, H2BC3, H2BC5, H2BC9, H3C1, H3C2, H3C3, H3C4, H3C6, H3C7, H3C8, H4C1, H4C2, H4C3, H4C4, H4C5, H4C6, H4C7, H4C8, HADHA, HADHB, HAGH, HAUS1, HCK, HCN4, HFE, HLA-F, HLA-G, HLCS, HM13, HMCES, HMGN4, HNF4A, HNRNPA1, HRH3, HS3ST6, HSPA12B, HSPB1, HTR3E, ID1, IFT140, IFT52, IGFALS, IGSF6, IKBKB, ILK, IMP3, INSYN1, IPO7, IRAK2, ISY1, ISY1-RAB43, ITGA5, ITGB2, JADE2, JOSD1, KANSL3, KCNA1, KCNA6, KCNE2, KCNJ15, KCNJ4, KCNK15, KCNK3, KCNS1, KDELR3, KIF3B, KRT7, KRT81, KRT86, KRTAP10-10, KRTAP10-11, KRTAP10-12, KRTAP10-5, KRTAP10-6, KRTAP10-7, KRTAP10-8, KRTAP10-9, KRTAP12-1, KRTAP12-2, KRTAP12-3, KRTAP12-4, L3MBTL2, LAMA3, LAMA5, LDHD, LGALS3, LMAN2L, LOXL1, LPIN2, LRRC20, LRRC32, LSM14B, LSS, MACROH2A2, MALT1, MAN2C1, MAP1LC3B, MAP2K5, MAPK1IP1L, MAPK8IP3, MAPRE1, MATN4, MAVS, MCAT, MCHR1, MCM3AP, MCTS2, MCU, MEI1, MEIOB, MELTF, MESP2, METTL9, MGAT3, MGAT4A, MICU1, MIEF1, MLST8, MOG, MORC3, MRPS34, MRPS6, MRTFA, MSRB1, MTG2, MX1, MX2, MYBL2, MYEOV, MYL12A, MYL12B, MYLK2, MYOM1, NAGA, NCBP2, NCBP2AS2, NDUFA6, NDUFB10, NDUFV2, NDUFV3, NECAP1, NEIL1, NELFCD, NFAM1, NFATC2, NFE2, NHERF2, NME3, NODAL, NOL4L, NOXO1, NPFFR1, NPTN, NPTXR, NPW, NTHL1, NTN3, NUBP2, OSBPL2, OTOA, OTOF, PABPC1L, PACSIN2, PAK1, PANK2, PCBP3, PCNA, PCNT, PCNX1, PDE9A, PDGFB, PDPK1, PDRG1, PGP, PHETA2, PHF5A, PIAS1, PIGH, PIGT, PIGZ, PKIG, PKNOX1, PLAGL2, PLEKHH1, PML, PMM1, POFUT1, POFUT2, POLB, POLDIP3, POLR1A, POLR1H, POLR3H, PPA1, PPP1R11, PRMT2, PRMT8, PRND, PRSS50, PSMA7, PSMG2, PTPN9, PTTG1IP, PTX4, R3HDML, RAB22A, RAB26, RAB43, RAB7A, RANGAP1, RASSF2, RBPJL, RBX1, RHOBTB2, RIMS4, RIOK3, RIPPLY3, RMC1, RNF151, RNF24, RNF39, RNPS1, RPL3, RPL3L, RPN1, RPS19BP1, RPS2, RRP7A, RRP8, RSPH1, S100B, SACK1F, SAR1A, SCUBE1, SDC4, SELPLG, SENP5, SEPTIN3, SERHL2, SERINC3, SETD4, SGK2, SGSM3, SHF, SHISA8, SHLD1, SIGLEC1, SIN3A, SLC13A3, SLC17A2, SLC19A1, SLC23A2, SLC25A17, SLC2A10, SLC2A14, SLC2A3, SLC35D4, SLC35F6, SLC37A1, SLC5A3, SLX9, SMDT1, SMIM11, SMIM14, SMIM45, SNU13, SNUPN, SNX33, SOCS4, SPATC1L, SPEF1, SPIRE1, SPSB3, SREBF2, SRRM3, SS18L1, ST13, STK4, STOML1, STX1A, SUMO3, SUN2, SUN5, SYNGR1, SYNGR3, SYS1, TAB1, TAF10, TAF4, TASOR2, TATDN2, TBC1D21, TBC1D24, TBL3, TCF20, TEDC2, TEF, TELO2, TFF1, TFF2, TFF3, TM9SF4, TMEM204, TMEM229B, TMEM230, TMEM266, TMEM41B, TMIE, TMPRSS3, TNFRSF10B, TNFRSF13C, TNRC6B, TOB2, TOMM22, TOMM34, TOX2, TP53RK, TP53TG5, TPP1, TPSD1, TPX2, TRAF7, TRIM10, TRIM15, TRIM26, TRIM31, TRIM38, TRIM39, TRIM39-RPP21, TRIM40, TSC2, TSKU, TSPEAR, TSPO, TSR3, TTC3, TTLL1, TTLL12, TTLL9, TTPAL, TUBB1, TYSND1, U2AF1, UBASH3A, UBE2G2, UBE2I, UBE2K, UBE2Q2, UMODL1, UNKL, UQCC4, USP34, VAPB, VPS26C, WBP2NL, WDR4, WDR59, WFDC12, WFDC2, WFDC5, WNT11, XKR7, XPNPEP3, XPO6, XRCC6, YBEY, YWHAB, YWHAG, ZBTB21, ZC3H7B, ZCCHC14, ZFP1, ZFP57, ZNF143, ZNF385A, ZNF598, ZNF821, ZNRF1, ZP2

Column: 41598_2019_54514_MOESM2_ESM.xlsx-cluster2-assos_with_disease
Caption: Dataset 2
Genes (333): A4GALT, ABCA3, ABCG1, ABHD11, ABT1, ACO2, ACSM3, ADA, ADAM33, ADARB1, ADISSP, ADSL, AGO2, AIFM2, ALPK2, ALS2CL, ANKRD12, ANKRD29, ANPEP, AP1G1, AP2M1, AP3S2, APOBEC3A, APOBEC3B, APOBEC3G, APOLD1, ARFGAP3, ARG2, ARIH1, ARK2N, ASXL1, ATF1, ATF4, ATP6V0C, ATRN, BACH1, BAIAP3, BCL2L1, BIK, BTN1A1, BTN2A1, BTN2A2, BTN3A1, BTN3A2, C3AR1, CABLES1, CACNA1I, CASKIN1, CBR1, CBR3, CBS, CBX6, CBY1, CCDC134, CCN5, CD276, CDC25B, CDKN1B, CDS2, CENPM, CHADL, CHD9, CHRAC1, CIB4, CLCN7, CLDN14, CLIC6, CNBP, CNNM3, COL18A1, COMMD7, COPG1, COX4I2, CRACR2A, CRAMP1, CRYAA, CSPG4, CTCFL, CTSZ, CYB5R3, CYP2D6, DCHS1, DESI1, DIP2A, DIP2B, DLG1, DMC1, DNMBP, DNMT3B, DOP1B, DUOX1, DUOX2, DUOXA1, DUSP4, DVL3, EIF2B5, EIF4EBP2, EMILIN2, EP300, ERI2, FAHD1, FAM178B, FAM3B, FITM2, FOXJ2, GABBR1, GDI2, GFER, GFRA4, GRAP2, GSG1L, GTSF1L, H1-1, H1-2, H1-3, H1-4, H1-6, H2AC4, H2BC9, H3C2, H4C3, HAGH, HCK, HCN4, HFE, HLA-F, HLA-G, HLCS, HMGN4, HNF4A, HNRNPA1, HRH3, HTR3E, ID1, IGFALS, IGSF6, IKBKB, ILK, INSYN1, IPO7, IRAK2, ITGA5, ITGB2, JADE2, KCNA1, KCNA6, KCNE2, KCNJ15, KCNJ4, KCNK3, KCNS1, KRT86, LAMA3, LAMA5, LDHD, LGALS3, LMAN2L, LOXL1, LPIN2, LRRC20, LRRC32, MACROH2A2, MALT1, MAP2K5, MAPK1IP1L, MAPRE1, MAVS, MCAT, MCHR1, MCU, MEI1, MICU1, MIEF1, MOG, MORC3, MRPS34, MRPS6, MTG2, MX1, MX2, MYBL2, MYEOV, MYL12B, MYLK2, MYOM1, NDUFA6, NDUFB10, NDUFV2, NDUFV3, NEIL1, NELFCD, NFATC2, NFE2, NME3, NODAL, NPFFR1, NPTN, NPTXR, NTHL1, NUBP2, OSBPL2, OTOA, OTOF, PACSIN2, PANK2, PCNA, PCNT, PDE9A, PDGFB, PDPK1, PDRG1, PIAS1, PIGH, PKNOX1, PLAGL2, PML, POFUT1, POFUT2, POLB, POLR1A, POLR1H, PPP1R11, PRMT2, PRMT8, PSMA7, PSMG2, PTPN9, RAB22A, RAB26, RAB7A, RASSF2, RHOBTB2, RIMS4, RMC1, RNF24, RNF39, RNPS1, RPN1, RSPH1, S100B, SACK1F, SAR1A, SCUBE1, SDC4, SELPLG, SERHL2, SGSM3, SHF, SHLD1, SIGLEC1, SIN3A, SLC13A3, SLC17A2, SLC19A1, SLC23A2, SLC2A10, SLC2A14, SLC2A3, SLC35D4, SLC37A1, SLC5A3, SMIM11, SOCS4, SPIRE1, SPSB3, SREBF2, SS18L1, STK4, STX1A, SUMO3, SUN2, SYNGR1, TAF4, TATDN2, TBL3, TCF20, TFF1, TFF2, TFF3, TMEM229B, TMEM41B, TMIE, TMPRSS3, TNFRSF10B, TNFRSF13C, TNRC6B, TOMM22, TOMM34, TOX2, TP53RK, TPP1, TPX2, TRAF7, TRIM10, TRIM15, TRIM26, TRIM31, TRIM38, TRIM39, TRIM40, TSC2, TSPEAR, TSPO, TTC3, TTLL1, TTLL12, TUBB1, TYSND1, U2AF1, UBASH3A, UBE2I, UBE2Q2, UMODL1, USP34, VAPB, VPS26C, WDR4, WDR59, WFDC2, WNT11, XPNPEP3, XPO6, XRCC6, YWHAB, YWHAG, ZBTB21, ZC3H7B, ZCCHC14, ZFP1, ZFP57, ZNF821, ZNRF1, ZP2

Column: 41598_2019_54514_MOESM2_ESM.xlsx-cluster3-Gene_symbol
Caption: Dataset 2
Genes (964): AAAS, AARS2, ABCD4, ABHD3, ABHD4, ACAD10, ACADS, ACD, ACSBG1, ACTC1, ACTN1, ACYP1, ADAMTS7, ADCY6, ADNP, ADORA2B, AGRP, AKAP10, AKR1A1, ALDH2, ALDH3A1, ALDH3A2, ALDH6A1, ALKBH5, AMHR2, ANG, ANKRD13A, ANKRD27, ANKRD34C, ANKRD63, ANP32B, AP2B1, AP4S1, APBA2, APEX1, AQP11, AQP2, AQP3, AQP5, AQP6, AQP7, AQR, AREL1, ARF3, ARF6, ARFGEF2, ARHGAP11A, ARHGAP11B, ARHGAP23, ARHGEF40, ARID3C, ARPC5L, ARRB1, ASB2, ASIC1, ATF7, ATF7IP2, ATOSB, ATP5MC2, ATP6V0D1, ATPAF2, ATXN2, AUP1, AVEN, B3GNT9, B4GALT1, B4GALT5, B9D1, BAG1, BAHD1, BATF, BAZ1B, BBOF1, BCAS4, BCDIN3D, BCL11B, BCL2A1, BCL7B, BICDL1, BIN2, BIN3, BLK, BLOC1S4, BLOC1S6, BMF, BMP1, BORCS5, BRAP, BTBD7, BTG4, BTRC, BUB1B, C10orf105, C11orf87, C12orf76, C15orf62, C16orf86, C19orf12, C1QL4, C8orf58, CA7, CABP1, CACNB3, CALCOCO1, CALHM6, CAPN11, CAPN3, CARD19, CARHSP1, CARMIL2, CARS1, CBFB, CCAR2, CCDC142, CCDC144A, CCDC163, CCDC17, CCDC177, CCDC197, CCDC32, CCDC86, CCDC88C, CCDC9B, CCIN, CCL14, CCL15, CCL16, CCL18, CCL19, CCL23, CCL27, CCL3, CCL4, CCL5, CCNB1IP1, CCNDBP1, CCNE1, CCNT1, CD5, CD6, CDAN1, CDC16, CDH1, CDH16, CDH23, CDH3, CDIN1, CEBPB, CELA1, CENPT, CENPV, CERS5, CES2, CES3, CES4A, CHAC1, CHAMP1, CHD8, CHMP5, CHP1, CHRDL2, CHRFAM7A, CHRM5, CHRNA3, CHRNA5, CHRNA7, CHRNB4, CHST14, CHSY1, CHTF8, CHTOP, CIAO2B, CIB2, CIITA, CIPC, CLEC16A, CLMN, CLNS1A, CLTA, CNTFR, COG8, COPS3, COQ5, COQ6, CORO1C, CORO2A, COX14, COX6A1, CRABP1, CREB3L4, CRTC2, CSAD, CSE1L, CSRNP2, CTCF, CTRL, CTSH, CUL4A, CUX2, CYB5B, CYFIP1, DAD1, DAZAP2, DCAF4, DCTN3, DDN, DDX21, DDX23, DDX27, DDX28, DDX50, DEGS2, DENND3, DENND4B, DEPDC7, DEXI, DGAT2, DGLUCY, DHH, DHRS7C, DIP2B, DISP2, DLL4, DLST, DNAAF2, DNAI1, DNAJA2, DNAJA4, DNAJC17, DNAJC22, DNAL1, DNMT3A, DOK1, DPEP2, DPEP3, DPF3, DPH6, DPM1, DPY19L3, DQX1, DRC2, DRC3, DRC5, DRG2, DSE, DTNB, DUS2, DUSP16, DYNLL1, E2F4, ECHDC3, EDC4, EGR3, EHD4, EIF2AK4, EIF2B2, EIF4B, ELL3, ELMO3, EMC4, EMC7, EMP2, ENHO, ENKD1, ENTPD1, ENTPD5, ENTREP2, EPB42, EPN2, ERG28, ERH, ESCO1, ESPL1, ESRP2, ESRRB, ETV6, EVL, EVPLL, EXD1, EXOC3L1, FAIM2, FAM161B, FAM167A, FAM181A, FAM186A, FAM186B, FAM219A, FAM222A, FAM53B, FAN1, FANCG, FBXL8, FBXO10, FBXW10, FCF1, FHOD1, FICD, FKBP11, FLCN, FLII, FLVCR2, FMN1, FMNL3, FOS, FOXO3B, FRMD5, FSIP1, GABRA5, GABRB3, GABRG3, GALNT16, GALNT6, GALT, GANC, GAS2L2, GAS7, GATAD2B, GATC, GCHFR, GCN1, GDPD5, GFOD2, GID4, GIT2, GJD2, GLDC, GLIPR2, GLTP, GNE, GOLGA1, GOLGA5, GOLGA6L7, GOLGA8A, GOLGA8B, GOLGA8F, GOLGA8G, GOLGA8H, GOLGA8J, GOLGA8K, GOLGA8M, GOLGA8N, GOLGA8O, GOLGA8R, GOLGA8T, GON7, GPBP1L1, GPD1, GPR176, GPR68, GRAP, GRAPL, GREB1L, GREM1, GRHPR, GRIN2A, GRTP1, GSG1L, GSPT1, HAPSTR1, HAS3, HAUS2, HEATR4, HEATR9, HECTD1, HECTD4, HEMGN, HERC2, HMG20A, HNRNPC, HOATZ, HSD11B2, HSF4, HSP90AB1, HTRA2, HYKK, IDH3A, IFT81, IGFBP6, IL11RA, IL2RA, ILF2, INAFM2, INO80, INTS3, INTS4, IREB2, IRF2BPL, ISCA2, ISCU, ITGB7, ITPK1, ITPKA, ITPRIPL2, IVD, JDP2, JMJD7, JMJD7-PLA2G4B, JTB, KATNBL1, KATNIP, KCNB1, KCNE3, KCNG1, KCNH3, KCTD14, KCTD19, KDM4C, KIAA0232, KIF24, KIFBP, KLF13, KLF6, KLHL33, KLHL35, KMT2D, KNL1, KNSTRN, KRT1, KRT2, KRT3, KRT73, KRT76, KRT77, LACTB, LAMP1, LARP4, LBX2, LCAT, LCMT2, LDHAL6B, LETMD1, LGALS9C, LGI3, LGMN, LHPP, LIMA1, LIMD1, LIN52, LINGO1, LIPC, LITAF, LLGL1, LMBR1L, LMX1B, LOXL3, LPCAT4, LRR1, LRRC36, LRRC57, LRRC74A, LRRC75A, LRRK1, LTBP2, LTK, LYSET, LYZL6, M1AP, MAN2A2, MAP3K12, MAP3K8, MAP3K9, MAP6, MAPDA, MAPK6, MAPK7, MAPKAPK5, MAPKBP1, MATCAP1, MCRS1, MDH2, MDM4, MED9, MEIS2, MELK, METTL17, METTL3, MFAP1, MFAP4, MGA, MGAT2, MIDEAS, MIEF2, MINAR1, MIPEP, MLEC, MLH3, MMACHC, MMP28, MOAP1, MOCS3, MOGAT2, MORF4L1, MPRIP, MRFAP1L1, MS4A10, MS4A15, MS4A18, MSI1, MSI2, MTHFS, MTMR10, MYG1, MYH3, MYO15A, MYO1E, MYORG, NAA25, NAE1, NANS, NAP1L4, NASP, NCKAP5L, NCOR1, NDRG2, NDUFAF1, NDUFC2, NDUFC2-KCTD14, NEK9, NEMF, NEU3, NFAT5, NFATC3, NFKBIE, NFX1, NINJ1, NIP7, NIPA1, NIPA2, NOB1, NOL3, NOL6, NOP10, NPC2, NPFF, NPR1, NQO1, NR6A1, NRN1L, NSMCE3, NT5M, NUBP1, NUDT19, NUDT2, NUMB, NUP210L, NUSAP1, NUTF2, NUTM1, OAF, OCA2, ODF1, OGDH, OIP5, OLFML2A, OR2AT4, OR5AU1, OR6S1, OSBPL5, OSGEP, OTUB2, OTUD7A, PAK6, PAPLN, PARD6A, PARD6B, PARP2, PAX2, PAX5, PCBP2, PCGF1, PDCD1LG2, PDCD5, PDF, PDIA3, PDLIM1, PDLIM2, PDP2, PEAK1, PEBP4, PEDS1, PEDS1-UBE2V1, PEMT, PEX12, PFDN5, PFKFB3, PGBD4, PGBDF, PGF, PGM2L1, PHAF1, PHETA1, PHGR1, PHYHIP, PIGL, PIGO, PIK3C2B, PIP4P1, PIWIL2, PLA2G15, PLA2G1B, PLA2G4B, PLA2G4D, PLA2G4E, PLA2G4F, PLCB2, PLD6, PLEKHF1, PLEKHG4, PMAIP1, PMM2, PNMA1, PNP, POLD3, POLR1E, POP4, POP5, POR, POU2AF1, POU6F1, PPP1R14D, PPP3CC, PPP4R3A, PRDX1, PREX1, PRKAG1, PRM1, PRM2, PRM3, PRMT7, PRORP, PROX2, PRPF19, PRPF40B, PRPH, PRPSAP2, PRR13, PSAP, PSEN1, PSKH1, PSMA4, PSMA6, PSMB10, PSPC1, PSTPIP1, PTGDR2, PTGIS, PTGR2, PTK2, PTPN1, PXN, QSER1, RAB13, RAB2B, RAB35, RAB8B, RACGAP1, RAD51, RAD51B, RAD51C, RAI1, RALGPS1, RANBP10, RARG, RASA3, RASD1, RASGRF1, RASGRP1, RASL10B, RBM17, RBM25, RBM47, RCN2, RCVRN, RDH12, RDM1, RECK, RGS6, RGS9BP, RHBDD2, RHEBL1, RHOV, RIN3, RIOX1, RIPOR1, RIPOR3, RMDN3, RMI2, RNASE10, RNASE13, RNASE2, RNASE4, RNASE7, RNASE8, RND1, RNF10, RNF112, RNF114, RNF169, RNF38, RPAP1, RPGRIP1, RPL35, RPL36AL, RPLP0, RPP25L, RPS27, RPS27L, RPS29, RPS3, RPS6KA5, RPS6KL1, RPUSD2, RRAD, RSF1, RSL1D1, RTF1, RUNX3, RYR3, S100A1, S100A13, S100A14, S100A16, S100A2, S100A3, S100A4, S100A5, S100A6, SACK1G, SALL2, SART3, SCAPER, SCD, SCG5, SCO1, SELPLG, SEPTIN4, SERF2, SERINC4, SERPINH1, SFTPC, SH2B3, SH2D7, SHMT1, SIGMAR1, SIPA1L1, SIRT4, SKIC8, SLC11A2, SLC12A4, SLC12A6, SLC15A3, SLC25A29, SLC25A47, SLC27A3, SLC29A1, SLC29A3, SLC35B2, SLC39A1, SLC39A14, SLC39A2, SLC39A9, SLC47A1, SLC47A2, SLC4A8, SLC5A10, SLC61A1, SLC7A6, SLC7A6OS, SLC9A5, SLC9A8, SLCO2B1, SLFN11, SLFN12, SLFN12L, SLFN13, SLFN14, SMAGP, SMARCD1, SMCR8, SMOC1, SMPD3, SNAI1, SNAP23, SNAPIN, SNN, SNRPD1, SNTB2, SNX29, SOAT2, SOCS1, SOCS7, SORBS1, SORBS3, SOS2, SP1, SP7, SPATA2, SPATA31G1, SPATS2, SPINK4, SPINT1, SPMIP11, SPMIP6, SPPL3, SPRED1, SPRYD3, SPTBN5, SPTLC2, SQOR, SREBF1, SRGN, SRP14, SRSF9, SSH1, ST20-MTHFS, STARD9, STAU1, STK38L, STOML2, STYXL1, SUPT16H, SUSD3, SUSD6, SYNDIG1L, SYT17, TACC1, TAF15, TANGO6, TARBP2, TBC1D28, TBC1D2B, TBL2, TCHP, TCP11L1, TEKT5, TEP1, TERB1, TERF2, TESK2, TEX14, TFCP2, TGM5, TGM7, THAP11, THBS1, THRSP, TJP1, TLX2, TMBIM6, TMCO5A, TMED10, TMED3, TMED6, TMEM109, TMEM119, TMEM120A, TMEM132A, TMEM151B, TMEM208, TMEM253, TMEM62, TMEM63B, TMEM87A, TNFRSF13B, TNFRSF17, TNP2, TNS2, TOM1L2, TOMM5, TOP3A, TOX4, TP53BP1, TPBGL, TPPP2, TPPP3, TRADD, TRAFD1, TRIAP1, TRIM14, TRIM29, TROAP, TRPM1, TRPV2, TRPV4, TSHZ3, TSLIG3B, TSNAXIP1, TSPAN3, TTBK2, TTC19, TTC31, TTC9, TTLL5, TUBA1A, TUBA1B, TUBA1C, TUBGCP4, TVP23A, TVP23B, TXNDC11, TYRO3, UBB, UBE2V1, UBR1, UBR7, ULK2, UNC119B, UNC13B, UNC5B, UNC79, UPF3A, UQCRFS1, URI1, USP12, USP43, USP7, UTP4, UVRAG, VCP, VCPKMT, VPS18, VPS26A, VPS37C, VPS39, VPS4A, VRTN, VSIR, VSTM2B, VSX2, WDR38, WDR76, WNT1, WNT10B, WWP2, YLPM1, YY1, ZBTB34, ZBTB43, ZBTB5, ZC2HC1C, ZC3H7A, ZCCHC7, ZDHHC1, ZDHHC22, ZFAND6, ZFP90, ZFYVE1, ZFYVE19, ZFYVE26, ZMIZ2, ZMYM5, ZNF106, ZNF18, ZNF219, ZNF287, ZNF410, ZNF507, ZNF536, ZNF624, ZNF740, ZNF770, ZNFX1, ZSCAN29, ZSWIM7

Column: 41598_2019_54514_MOESM2_ESM.xlsx-cluster3-assos_with_disease
Caption: Dataset 2
Genes (617): AARS2, ABCD4, ABHD3, ACAD10, ACADS, ACD, ACSBG1, ACTC1, ACTN1, ADAMTS7, ADCY6, ADNP, ADORA2B, AGRP, AKAP10, AKR1A1, ALDH3A1, ALDH3A2, ALDH6A1, AMHR2, ANG, ANKRD13A, ANKRD27, ANP32B, AP2B1, APBA2, APEX1, AQP2, AQP5, AQP7, AQR, AREL1, ARF3, ARHGAP11B, ARRB1, ASB2, ASIC1, ATF7, ATF7IP2, ATOSB, ATP6V0D1, ATPAF2, ATXN2, AVEN, B3GNT9, B4GALT1, BAG1, BAHD1, BATF, BAZ1B, BCAS4, BCDIN3D, BCL2A1, BCL7B, BIN2, BIN3, BLK, BLOC1S4, BMF, BMP1, BORCS5, BRAP, BTG4, BTRC, BUB1B, C10orf105, C11orf87, C12orf76, C16orf86, C19orf12, CACNB3, CALCOCO1, CAPN3, CARS1, CBFB, CCDC86, CCDC88C, CCIN, CCL14, CCL15, CCL16, CCL18, CCL19, CCL23, CCL27, CCL3, CCL4, CCL5, CCNB1IP1, CCNE1, CCNT1, CD5, CD6, CDAN1, CDC16, CDH1, CDH23, CDH3, CDIN1, CEBPB, CELA1, CES2, CHAMP1, CHMP5, CHP1, CHRDL2, CHRM5, CHRNA3, CHRNA5, CHRNA7, CHRNB4, CHSY1, CHTOP, CIB2, CIITA, CIPC, CLEC16A, CLMN, CLNS1A, CLTA, CNTFR, COQ5, COQ6, CORO1C, CORO2A, COX6A1, CRABP1, CRTC2, CSE1L, CSRNP2, CTCF, CTSH, CUL4A, CUX2, CYB5B, CYFIP1, DAD1, DDN, DDX21, DDX27, DDX28, DDX50, DEGS2, DENND3, DGAT2, DGLUCY, DIP2B, DLST, DNAI1, DNAL1, DNMT3A, DOK1, DPEP2, DPEP3, DPF3, DPH6, DPM1, DRC5, DRG2, DSE, DTNB, DUS2, DUSP16, DYNLL1, E2F4, ECHDC3, EDC4, EGR3, EHD4, EIF2B2, ELMO3, EMC7, EMP2, ENKD1, ENTPD1, ENTPD5, ENTREP2, EPB42, EPN2, ESCO1, ESPL1, ESRRB, ETV6, EVL, EXD1, EXOC3L1, FAIM2, FAM161B, FAM167A, FAM186A, FAM219A, FAM53B, FANCG, FBXL8, FBXO10, FHOD1, FLCN, FLII, FMN1, FMNL3, FOS, FRMD5, FSIP1, GABRA5, GABRB3, GABRG3, GALNT16, GALNT6, GALT, GANC, GAS7, GATAD2B, GATC, GCHFR, GCN1, GFOD2, GIT2, GJD2, GLDC, GLIPR2, GOLGA1, GOLGA5, GOLGA8A, GOLGA8B, GPR176, GRAP, GREM1, GRHPR, GRIN2A, GRTP1, GSG1L, GSPT1, HAPSTR1, HAS3, HECTD4, HEMGN, HERC2, HMG20A, HSD11B2, HSF4, HSP90AB1, HTRA2, HYKK, IFT81, IGFBP6, IL11RA, IL2RA, INO80, INTS3, INTS4, IREB2, IRF2BPL, ISCA2, ISCU, ITGB7, ITPK1, ITPKA, ITPRIPL2, IVD, JDP2, JMJD7, JMJD7-PLA2G4B, KCNB1, KCNE3, KCNH3, KCTD19, KDM4C, KIAA0232, KIF24, KLF13, KLF6, KMT2D, KRT1, KRT2, KRT3, KRT76, KRT77, LACTB, LAMP1, LCAT, LDHAL6B, LETMD1, LHPP, LIMA1, LIMD1, LIN52, LINGO1, LIPC, LITAF, LLGL1, LMX1B, LOXL3, LPCAT4, LRRC36, LRRC74A, LRRC75A, LRRK1, LTBP2, LTK, LYZL6, M1AP, MAN2A2, MAP3K12, MAP3K8, MAP3K9, MAP6, MAPK6, MAPK7, MAPKBP1, MDH2, MDM4, MEIS2, MELK, METTL17, METTL3, MFAP1, MFAP4, MIDEAS, MINAR1, MIPEP, MLEC, MLH3, MORF4L1, MPRIP, MRFAP1L1, MSI2, MYG1, MYH3, MYO15A, MYO1E, MYORG, NAE1, NANS, NAP1L4, NCOR1, NDRG2, NDUFAF1, NDUFC2, NEK9, NEU3, NFAT5, NFATC3, NFKBIE, NINJ1, NIPA1, NOL3, NOL6, NOP10, NPC2, NPR1, NR6A1, NRN1L, NT5M, NUBP1, NUDT19, NUDT2, NUMB, NUTF2, OCA2, ODF1, OGDH, OR2AT4, OSBPL5, OSGEP, OTUD7A, PAPLN, PARD6A, PARD6B, PAX2, PAX5, PDCD1LG2, PDCD5, PDIA3, PDLIM1, PDP2, PEBP4, PEDS1-UBE2V1, PEMT, PFKFB3, PGBDF, PGF, PGM2L1, PHAF1, PIGL, PIGO, PIK3C2B, PIWIL2, PLA2G15, PLA2G1B, PLA2G4B, PLA2G4D, PLA2G4E, PLA2G4F, PLCB2, PLEKHG4, PMAIP1, PMM2, PNP, POLD3, POLR1E, POP4, POR, POU2AF1, PPP3CC, PPP4R3A, PRDX1, PREX1, PRKAG1, PRM1, PRM2, PRM3, PRMT7, PRORP, PROX2, PRPF40B, PRPH, PSAP, PSEN1, PSKH1, PSMA4, PSMA6, PSMB10, PSTPIP1, PTGDR2, PTGIS, PTGR2, PTK2, PTPN1, PXN, QSER1, RAB35, RAB8B, RACGAP1, RAD51, RAD51B, RAD51C, RAI1, RALGPS1, RARG, RASGRF1, RASGRP1, RASL10B, RBM17, RBM47, RCN2, RDM1, RECK, RGS6, RGS9BP, RIN3, RIPOR3, RMDN3, RMI2, RNASE2, RNASE4, RNF112, RNF114, RPAP1, RPGRIP1, RPS6KA5, RRAD, RSL1D1, RTF1, RUNX3, RYR3, S100A1, S100A14, S100A2, S100A3, S100A4, S100A5, S100A6, SALL2, SCAPER, SCD, SCG5, SCO1, SELPLG, SERPINH1, SFTPC, SH2B3, SHMT1, SIGMAR1, SIPA1L1, SIRT4, SKIC8, SLC11A2, SLC12A4, SLC12A6, SLC25A29, SLC25A47, SLC27A3, SLC29A3, SLC35B2, SLC39A1, SLC39A14, SLC39A2, SLC39A9, SLC47A1, SLC47A2, SLC5A10, SLC7A6, SLC9A5, SLCO2B1, SLFN12L, SLFN14, SMOC1, SMPD3, SNAI1, SNAP23, SNN, SNTB2, SNX29, SOAT2, SOCS1, SORBS1, SORBS3, SOS2, SP1, SP7, SPATA2, SPATS2, SPINK4, SPINT1, SPPL3, SPRED1, SPTBN5, SPTLC2, SREBF1, SRP14, SRSF9, SSH1, STARD9, STK38L, STOML2, SYT17, TACC1, TAF15, TARBP2, TBC1D2B, TBL2, TCP11L1, TEKT5, TEP1, TERF2, TEX14, TFCP2, TGM5, THBS1, THRSP, TMBIM6, TMCO5A, TMED10, TMED3, TMEM151B, TMEM208, TMEM62, TMEM87A, TNFRSF13B, TNFRSF17, TNP2, TOM1L2, TP53BP1, TRADD, TRAFD1, TRIAP1, TRIM14, TRIM29, TRPM1, TRPV4, TSHZ3, TTBK2, TTC19, TTC9, TTLL5, TUBA1A, TUBA1C, TUBGCP4, TVP23B, TYRO3, UBR1, ULK2, UNC119B, UNC13B, UNC5B, UQCRFS1, URI1, USP12, USP43, USP7, UVRAG, VCP, VPS26A, VPS37C, VPS39, VPS4A, VSIR, VSTM2B, VSX2, WDR76, WNT1, WNT10B, WWP2, YY1, ZBTB43, ZC3H7A, ZCCHC7, ZDHHC1, ZFAND6, ZFP90, ZFYVE26, ZNF106, ZNF410, ZNF507, ZNF536, ZNF624, ZP1
